Paper: PMC11210214
Gene lists read by software from the paper's tables and supplementary files (Rummagene). Names were converted to human gene symbols, whatever the organism studied; row order is not kept.

Column: jmbe.00079-23-s0003.docx-0-Question
Genes (5): ATP5PF, F2, F3, F5, F7
